Source: Rummagene, which extracts columns of genes from supplementary tables. Genes are given as human symbols even where the study used another organism, and not in the table's order.

Genes (16): APC, ARNT2, BBC3, HDAC5, ID4, IFNGR2, IL6, LAMB3, MMP9, OLFML2B, SLC2A1, SNAI1, SPRY4, TNFRSF10D, TREM1, VEGFA
Column: 41598_2025_Article_34975.nxml-Table_2-RNA

Genes (76): ADAM12, AXL, C7, CASP8, CCL2, CCND2, CD14, CD274, CD276, CD36, CD70, CDH1, CDH11, CDH2, CDKN1C, CDKN2B, CLEC5A, COL11A1, COL5A1, COL6A3, COMP, CXCL8, DUSP5, EGR1, EZH2, FAP, FCAR, FCGR1A, FCGR2A, FCGR2B, FPR1, FYN, GAS1, GBP2, GOT2, GZMK, ICAM1, ID4, IFI16, IFITM2, IL16, IL6, INHBA, ITGAM, ITGB2, LAIR1, LIF, MMP7, NFKBIA, NRAS, OLR1, PDGFRB, PFKFB3, PIK3CD, PTPRC, RB1, S100A8, S100A9, SBNO2, SERPINB5, SIRPB2, SNAI1, STING1, TGFB3, TGFBR1, THBS1, TICAM1, TNFAIP6, TNFRSF11B, TNFRSF9, TWIST1, TYMP, VCAN, VEGFC, WNT2B, ZEB2
Column: 41598_2025_34975_MOESM4_ESM.docx-0-Gene

Genes (75): ADM, ANGPTL4, APOE, AQP9, ARNT2, ATF3, BRCA1, C1QA, C5AR1, CCND1, CD28, CD4, CD44, CDKN2A, CLEC7A, CMKLR1, CRABP2, CSF1, CYBB, E2F3, EIF2B4, FADD, FAS, FOSL1, FSTL3, GLUL, GPC4, GPR160, HNF1A, HSD11B1, IER3, IHH, IL10RA, IL1B, IL34, IRF7, ITGA6, ITGAV, LILRB4, LTBP1, MELK, MFNG, MS4A4A, MTOR, NFKB2, NID2, NOTCH2, OASL, OLFML2B, P4HA1, PALMD, PDCD1LG2, PGPEP1, PKM, PRLR, PTCD2, PTGS2, RAD50, RELB, ROR2, SAMSN1, SFRP4, SGK1, SIGLEC1, SLC11A1, STAT2, TGFB1, THBD, TNFSF12, TNFSF4, TPM1, TREM1, TREM2, VCAM1, VEGFA
Column: 41598_2025_34975_MOESM4_ESM.docx-0-Gene_1

Genes (37): APC, APLNR, ARNT2, BBC3, BCL6B, CASP9, CXCL6, DIPK2B, FCN1, HDAC5, ID4, IFNGR2, IL24, IL6, LAMB3, LOXL2, MAP3K8, MARCO, MMP9, MSH2, NGFR, NLRP3, OLFML2B, PALMD, PDGFA, SLC11A1, SLC2A1, SNAI1, SPRY4, TGFB1, TNF, TNFRSF10D, TNFRSF1A, TREM1, UBE2C, VEGFA, VEGFC
Column: 41598_2025_34975_MOESM5_ESM.docx-0-Gene

Paper: PMC12886784
